Gene lists read by software from the paper's tables and supplementary files (Rummagene). Names were converted to human gene symbols, whatever the organism studied; row order is not kept.

Genes (5): C4A, C5, C6, C7, C9
Column: CIN2022-1426201.nxml--B2
Caption: The weight of the indicator layer relative to the target layer is determined in **Table 8**  Evaluation system weight coefficientC1C2C3C4C5C6C7C8C9C10C11C12C13C14C15C16

Genes (10): C12orf57, C2, C3, C4A, C5, C6, C7, C9, PLAC8, SUPT20H
Column: CIN2022-1426201.nxml--Indicator
Caption: The weight of the indicator layer relative to the target layer is determined in **Table 8**  Evaluation system weight coefficientC1C2C3C4C5C6C7C8C9C10C11C12C13C14C15C16

Paper: PMC9576399
